Paper: PMC3063241 (part 2 of 2)
Source: Rummagene, which extracts columns of genes from supplementary tables. Genes are given as human symbols even where the study used another organism, and not in the table's order.

Column: pone.0018066.s003.xls-USC_vs_EAC-G3-TargetID
Caption: Table S2, **S3**  The list of differentially expressed genes obtained from comparison of USC vs. EAC-G3. (XLS)  Click here for additional data file
Genes (850): MAPK4, PLPP7, ROPN1L, VDAC1, CHMP4A, LRIG1, SDC1, BNC2, SDHAF3, RPRM, SCGB2A1, CCDC148, UNKL, TRAF3IP2, VCX, USO1, RAPGEF6, AGO1, DCHS1, CYP11A1, CSF2RA, SRL, PRPH, FYN, SH2D3A, CRTAC1, CHERP, SLC35E4, FEZ1, SLC29A1, SPINK7, COL8A2, SGF29, PLAAT3, AP2A2, RNF130, PIN1, SCN2B, AFMID, FAM3C, SEC61B, PKD1, ZKSCAN2, FUT2, EPHB1, BAIAP2L1, HERC5, EAF2, SRRM2, ARF3, EPCAM, STK4, GPIHBP1, PAM, TENT5A, TGFA, SHROOM3, LRRC8E, SLC16A12, CLDN10, AGA, LSM14A, CEP112, SH3GL2, PLLP, TLE4, RNF141, SH3BP4, NGF, ORC6, B4GALT4, FAM43B, ATP1B2, EVA1B, SSR3, UNG, PEX1, LGI2, URM1, CCDC3, FBLN5, GDF10, SVBP, CHIC2, ENOPH1, ACTL7B, TMEM125, RAMP2, RNF112, TOX3, PAQR4, SHC1, DNM1, PHLDB1, DUS4L, ZMIZ1, IL1RAPL1, GLE1, PAICS, SLC41A1, THOC7, DENND4C, TSPYL2, KATNB1, IRAK3, FOXK1, RAB9B, PSMA4, RPL29, STXBP2, LIX1L, TOR1A, EMILIN1, APOO, HACD3, SCRN1, ASCL2, GOT2, FKBP14, SLC9A9, ELOVL3, STAP2, LTBP4, ARFIP1, ENTPD3, PHLDA1, SEMA6C, ARHGEF25, FNDC4, ANAPC7, GAD1, PRRG2, MAGEL2, GMPR2, PKP3, ZNF562, TACSTD2, LRRC26, BCORL1, ROBO3, CNNM1, SCNN1A, SLC5A1, CMTM7, TSPAN4, RHOQ, SLC7A10, NICN1, MRRF, TMPRSS2, NPR2, EPB41L1, RFLNB, ILDR1, LRP1, STK26, NIBAN2, ESR1, GCHFR, MRAS, XPO6, TRUB1, LARGE2, PPP6C, CST6, MTIF3, TJAP1, NLGN1, ALPP, PLEKHO2, EIF3B, TFF3, CALCB, ARRDC3, CYTH3, PI4KB, P3H1, RNF40, SPDEF, MMP7, ALCAM, MRPS35, EBF1, FBLN2, CTSV, FAM174A, GRTP1, SEPHS1, RUSC2, AVEN, TSPAN7, GLYATL2, UCKL1, BIN1, FARSB, TUBA4B, NTRK1, CAPRIN2, RSPH4A, HADH, CDC42SE2, IRX6, STRBP, LATS2, ATOH8, CD40, FAHD2B, ACTR6, AP1S1, TUBB6, ARFGEF1, HNRNPUL1, CYB5B, RCBTB2, CEL, ZNF816, ZFP82, TTYH1, FERMT2, NET1, TUBG2, HELZ2, CD9, MANSC1, FLYWCH1, TVP23B, RBBP7, KRT6A, CAVIN3, SCYL2, USE1, PCNX1, MPP3, FAM86B1, BAZ1B, RMI1, DERA, IRS2, MYB, GAS1, PLIN2, GAGE12G, ITGA7, XBP1, TNS1, PPP1R1A, WTIP, COL6A2, AGR3, PLIN3, THBS3, N4BP2, DYSF, RAMAC, CDK7, NLGN2, SMAD3, CTSF, NAE1, SERINC5, LILRB3, TMEM140, ARL8B, GPX3, HECW2, FXYD1, FAM107A, GALNT4, SLC30A9, IPO5, TMPRSS13, NEURL2, PHYKPL, SNCG, SLCO3A1, IL13RA2, LMNA, RAB25, STRAP, MAPK6, MYCBP, HSPA12B, ARMCX4, TRIAP1, WFDC2, LSM8, TXN, C1QL4, SARAF, SLC43A3, PSMD7, LPAR2, SMS, PTGIS, KCNA5, THOC5, HSPB2, XKRX, CLIP3, OGFR, RFWD3, INTS1, ACACB, PTPN3, ISOC1, METTL21A, HSPH1, XPNPEP3, FOXQ1, UBE2J1, CPNE8, FXYD6, SHROOM4, EPHA1, F11R, EPOR, MRPL50, PAK6, LILRB1, PHPT1, RAB11FIP5, P3H3, ATP6V1G1, APEH, STAB1, ATP2C2, PLAC9, TRPM4, METAP1, TMEM88, SLIT3, CD99L2, GABBR1, DDAH1, PSMD6, ADCY3, NDUFC2, SH3RF1, MTX2, SLC30A5, SPA17, FAM120A, BCL9L, DNASE2, RAB17, PSMA3, ZBTB46, MAP7D1, MAPK10, RALGPS1, SERPING1, MPP1, ARHGAP31, DYNC2I2, FZD4, RAB3IL1, SCPEP1, HIF1AN, BHMT2, ZMAT3, SAT1, ARRB1, MAFG, WWC3, PIP4P2, MAGEE1, TAOK1, ZNF750, ABHD17C, SYTL1, HCFC1R1, DEPTOR, FA2H, TPR, PLSCR4, KCNS1, MARVELD3, EPN3, GIT1, CDH1, POC1B, ACVRL1, CLIP4, ME1, GFPT2, NRROS, TRO, UST, ARHGAP32, ARHGAP4, DOLPP1, PTHLH, FKBP3, ZNF652, CYB561, ERP29, GRHL2, NME5, PSMD3, CYP1B1, TENT4A, AQP5, HSPB7, DISP1, LRRN2, EPS15L1, SLC30A3, EFNB1, MSH3, NIP7, NPHP3, ZNF805, SYDE1, VEGFB, GORASP1, GGCT, NWD1, MTHFR, MN1, FZD10, UGCG, ATOSA, GFM2, PDZD4, ARHGEF2, ELN, LAMC2, CDKN1B, RASIP1, MON1B, IQSEC1, ICAM2, RNF183, PLEKHA4, DNAI7, GUCY1B1, RASEF, MLPH, TBC1D2, RIMS3, TFAP2C, NQO2, CEP41, NRTN, HNRNPF, PLVAP, SELENOM, ST3GAL5, CIC, CAMTA1, ARMC10, ARPC5L, TIMP4, SUMF2, PRORP, NAT1, LAMA4, USP11, ADRA1D, ANO1, CADM3, RNF39, PLCD3, CCDC146, TNFRSF1A, RENBP, MYO9A, NUP62CL, CASP2, KLK12, PKIA, IFI35, CLDN12, TJP2, SPOP, ELAPOR1, HTR2A, ADAM28, WDR13, GRIK5, B3GNT8, GNL1, ST7, GLI3, EBAG9, HELZ, SLC39A8, ZNF467, ADGRF5, LRFN5, SLC11A2, PLCXD1, SNAP23, MARVELD2, SETD1A, OLFML1, SHANK3, PQBP1, RCSD1, GJC1, TMTC4, MAP2K6, TSPAN18, CIPC, ART5, PRAF2, DUSP6, CTNNBL1, SEC11C, ERAP2, ERV3-1, COL17A1, PRKAG2, CAPSL, TBX2, RRAGC, CLASP1, TIMP2, SUPT5H, GTF2A2, CYP26B1, TCN1, ZNF277, SRR, AEBP1, NES, ARHGEF19, PIGW, SOCS4, RBP7, PROM2, FAM107B, SH3YL1, SLC22A17, GFRA2, TBL3, FZD3, CTSH, BEGAIN, FAM89A, PLD2, SLC19A3, DECR1, ADARB1, STAU2, MYO7A, NANS, PLA2G4A, ACSL5, AEN, SCGB1D2, S100A1, DUT, FOXJ1, MRPL52, CST1, GPRASP2, CCT6A, KSR1, NR2F1, SYK, CNTNAP1, SPINK5, ATMIN, SLC47A1, FGFBP2, HYPK, EPB41L5, SLC12A2, CRACR2B, LAMB2, AKR1D1, OVOL2, FHIT, BAG5, RNF213, UNC93A, CLCN6, HSD11B2, MAP3K3, SETBP1, GTF2E2, AMD1, NIPA2, ARHGEF17, PERP, DNAL4, EMP3, PKP2, ABHD17B, GCNT1, ST14, FXYD3, DUSP19, RAN, FAM110B, SLC44A1, MMP24, TMBIM6, F2R, LOXL3, GMPPB, SV2A, MPZL2, CITED4, MTFR1, ABCD1, PNMA6A, SMARCAL1, APOLD1, DNAJC13, DNAJB9, PALM, BOC, SNX8, DIP2C, RAB5A, PTP4A2, TPCN2, HES6, XTBD1, GPBAR1, THAP6, RHOA, RSBN1L, FAM174B, GRSF1, TMEM62, GSPT2, LEF1, HSD17B4, SPATA18, LHFPL6, VCX3B, DOCK6, PCOLCE2, HLX, MED12, EHF, PROS1, GIMAP5, PCLAF, TPD52L1, TGIF1, PGR, MYOZ3, PKN1, TLCD5, UBXN2A, ROCK2, LIN37, HSDL2, HSPB6, PCDH12, CASP6, TUBGCP4, PHF3, CPXM2, UBAC1, ADA, GFOD1, YTHDF1, ETFRF1, WSB1, FBXO17, TAMALIN, HRCT1, STX19, HERPUD1, ELOVL4, FMC1, MPRIP, TNRC6A, ZDHHC12, GALNT18, GLI2, CATSPER2, AFAP1L1, CA8, DNAJC10, ANXA3, FTH1, ZYG11B, TLN1, ARMCX1, ZCCHC24, CASQ2, KCNQ3, DENND2D, CLDN7, GALNT12, FZD7, NDFIP1, CHST12, PCCA, SP110, MRPL27, RYR1, CCNA1, LAIR1, ABCA3, GSG1L, CBY1, CRYAB, EVC, SULT2B1, KLHL2, NDUFAF1, DIO2, SIAH2, CREB1, C1QTNF5, TGFBR3, CLIP2, AZIN1, LZTS2, MYT1, IL11RA, PRPH2, SAMD4A, PTGFR, PLS1, AUH, SOWAHC, CNPY2, OTUD6B, RFK, CTSG, STXBP6, F2RL1, KIRREL1, DYNLRB2, SELENOS, GLTP, PPP2R2B, CORO6, GOLM1, CHRD, TTYH2, CRB3, RAB11A, PIEZO2, RNF144A, RSPH1, SACK1E, DTNA, CEACAM1, VTCN1, PPP1R3F, SH2D3C, CDK20, PPP1R7, FBP1, ALDH3B2, EDAR, TJP3, ZC3H12A, VWF, RAPGEF3, CDH23, PTBP3, LAYN, CAMSAP3, ENPP3, SCRG1, CNDP2, FHL1, ATP2C1, CORO2B, DNAJC25, ATPSCKMT, TCF7L1, CPT1C, AQP1, TWF1, VCX3A, MAPK3, SNX17, AXL, MYO5C, RTN4IP1, SPINT1, ELP3, SERINC2, EPHB6, TCEAL2, LMO3, PLPP2, NCOA1, MAPK13, HTRA1, MCCC2, MAP7, TMC4, UTP4, SUPT6H, ASRGL1, SULT1A1, CREBBP, SLC71A2, BRD7, DCBLD2, METTL2A, TRADD, FLOT1, GABRP, PDP1, TSPAN13, LRCH2, RINT1, COX4I2, MX2, IRF6, SAMD4B, FOXRED2, CAPS, C1QL1, STARD8, CAD, NDFIP2, UBA3, CPSF2, AFG2B, SHCBP1, UBE2N, SKI, MPHOSPH6, SOX17, LRFN3, SSTR2, TEKT2, ERRFI1, ST6GALNAC1, ZFAND6, LRG1, CPS1, TEX264, DDR2, HOMER2, PDE7B, DDX51, CDC25B, YIPF3, ACTN4, ZNF691, PSD, NUDT11, SLC27A2, PRSS8, MSN

Column: pone.0018066.s003.xls-USC_vs_EAC-G3-SYMBOL
Caption: Table S2, **S3**  The list of differentially expressed genes obtained from comparison of USC vs. EAC-G3. (XLS)  Click here for additional data file
Genes (915): ATPSCKMT, ISOC1, UCKL1, ACTR6, ABHD17C, RFWD3, SLC47A1, CEACAM1, PSMA4, NIP7, KDF1, DCHS1, CDK20, NAE1, EAF2, EBF1, DISP1, FLYWCH1, ADIRF, UBE2J1, SMAD3, C9orf78, KCNQ3, SUPT5H, GPRASP2, DENND4C, IQSEC1, ASCL2, KCNA5, PTBP3, CRACR2B, PTHLH, OVOL2, FXYD3, MPZL2, FBLN2, DUT, SARAF, KIRREL1, ZKSCAN2, PXDC1, TLN1, NAT1, CHIC2, GSKIP, HELZ, FHL1, ZCCHC24, SLC29A1, SDHAF3, ABRACL, SSTR2, MRAS, AGO1, LAMA4, LOXL3, ORC6, GORASP1, THOC5, AFAP1L1, SLC5A1, NDFIP2, SMS, CASQ2, DDX51, CRYAB, CNTNAP1, APEH, SETBP1, CMTM7, SLC9A9, SPOP, INTS14, LRFN3, CPSF2, STRAP, ATOH8, SUPT6H, RAPGEF6, XTBD1, PLVAP, SLIT3, FAM110B, ALPP, GSG1L, MTHFR, XPO6, TTI2, PHPT1, GOLM1, FAM43B, ATOSA, PKP2, RSPH1, ARMCX4, BCL9L, MYO7A, HTR2A, LMO3, RPL29, ZMAT3, TLCD5, ERICH3, RPRM, RTN4IP1, CCT6A, SLC41A1, RHOA, PIN1, LRRC8E, PKIA, COX4I2, RFLNB, TSPAN7, CNDP2, MRPS35, ABITRAM, CAVIN3, MN1, LURAP1, PRKAG2, C1QL1, YTHDF1, LAIR1, RALGPS1, TRIAP1, TXN, SLC11A2, GMPR2, SCPEP1, SNAP23, ETFRF1, PSMD6, LRRN2, EPB41L5, B4GALT4, MAGEE1, SLC16A12, SPINT1, CLCN6, CIC, PRSS8, SYNE4, CDH23, DENND2D, SULT1A1, DNASE2, VCX3B, OLFML1, FTH1, PCOLCE2, TEX264, GLE1, PI4KB, CCNA1, ARFIP1, FGFBP2, SCNN1A, GLI3, TENT4A, PGR, CHRD, SH2D3C, EPHB6, SAT1, WTIP, DNAJC25, SV2A, HES6, CAMTA1, GABBR1, CAPSL, SHC1, RHOQ, SAMD4A, TENT5A, EPOR, SPDEF, FOXQ1, GUCY1B1, GNL1, PPP6C, PCLAF, C11orf68, PSMA3, MYCBP, SEC61B, S100A1, STARD8, TBC1D2, AZIN1, DNAJB9, MYO5C, COL8A2, PNMA6A, GCNT1, MRGBP, GFM2, RAMAC, GABRP, ZNF277, FAM107A, ARL8B, CHMP4A, HERPUD1, VWF, PIP4P2, LILRB1, SKI, LRG1, ICAM2, CMC2, RNF130, HSDL2, TMEM125, MPHOSPH6, TAOK1, CYP11A1, FARSB, BAIAP2L1, MCCC2, IRF6, ATP1B2, RAMP2, GRSF1, FZD7, ARHGAP4, RIMS3, CREBBP, LSM8, TRPM4, HSPA12B, MRPL50, RAN, CTSG, ZMIZ1, C1orf210, KLHL2, SCGB1D2, TJP2, TFAP2C, ADCY3, DYNLRB2, SLC30A3, ARRDC3, HYPK, KLK12, GLI2, ENTPD3, CORO6, CDC42SE2, HLX, MSN, CCDC3, NOA1, N4BP2, ARF3, URM1, STAU2, TMEM254, PDP1, ROCK2, RFK, SPINK5, PAK6, GFPT2, ELOVL4, SRARP, GOT2, RMI1, CITED4, USE1, RNF213, CDH1, RYR1, CADM3, ALCAM, RAB25, KSR1, TIMP4, CCDC148, NANS, TOR1A, TUBA4B, PALM, AEBP1, CAAP1, ARHGEF19, TNRC6A, ADA, TBC1D32, LGI2, TNS1, CTSF, DECR1, GIMAP5, DNAJC13, HID1, NET1, CYP26B1, SH2D3A, RAB3IL1, EPS15L1, CORO2B, IL13RA2, TMPRSS2, CD9, PROS1, NRROS, VCX3A, VCX, WDR13, PRAF2, PLIN3, NDFIP1, ATP2C1, PLPP7, DDAH1, BCORL1, SSR3, HACD3, FXYD6, TGFBR3, ZFAND6, CASP6, DDR2, GPIHBP1, ZNF750, GFRA2, LSM14A, CLDN10, UNG, MAPK3, CHST12, TUBGCP4, PLS1, PLAC9, HSPH1, CNOT11, SIAH2, ZNF816, IL11RA, PPP1R1A, GFOD1, ROBO3, NME5, HSPB2, FAM174A, EPCAM, BOC, PPP1R7, FAM86B1, F11R, RCBTB2, CEP41, UBA3, FHIT, KRT6A, ABCA3, ABHD17B, SH3BP4, IRS2, CREB1, IFI35, NLGN2, PRPH2, GAD1, SELENOS, RRAGC, UTP4, APOLD1, NLGN1, ARMCX1, ALDH3B2, SPINK7, IL1RAPL1, PROSER2, HIF1AN, ST7, GTF2A2, C1QL4, XBP1, TSPAN4, CTSV, GPX3, UBXN2A, TUBB6, FAM219A, UNC93A, ARHGEF17, RSBN1L, TSPAN13, TSPAN18, AP1S1, CYB5B, FUT2, FYN, DERA, SLCO3A1, PLCD3, ST3GAL5, NEURL2, CALCB, TMEM140, PSMD7, ATP2C2, ILDR1, CTSH, SHROOM4, LMNA, EVA1B, PHLDA1, ATMIN, BRAT1, HNRNPF, PRRG2, PTGFR, LRFN5, C7orf57, SEC11C, CEP19, HELZ2, DUSP19, SLC35E4, OTUD6B, STK26, RADX, MSH3, TLE4, C1QTNF5, ADARB1, MLPH, C6orf15, USO1, PIEZO2, CST6, SH3GL2, C11orf52, AXL, DIO2, ZBTB46, MAPK10, SCGB2A1, PROM2, TPR, LRIG1, AVEN, FKBP14, ERV3-1, EMILIN1, SEMA6C, ZNF562, SHCBP1, SEPHS1, AP2A2, LAYN, KATNB1, PSMD3, FERMT2, PAGR1, SELENOM, CYP1B1, ZDHHC12, PEX1, SHANK3, COL17A1, TRAF3IP2, STXBP2, TAMALIN, PAQR4, LRP1, TBL3, ME1, HSPB6, NGF, TTYH1, FBXO17, SUMF2, MRRF, CPNE8, SLC44A1, B3GNT8, PTGIS, FOXJ1, GLYATL2, IPO5, NQO2, METTL21A, PQBP1, MAP7D1, MAPK6, AMD1, SLC7A10, PLLP, RAB11A, ACVRL1, ILRUN, MYB, CDC25B, STRBP, TMC4, CA8, SLC12A2, TJP3, GRHL2, EPB41L1, CLIP2, NUDT11, RAB11FIP5, METTL2A, GON7, PRORP, ABCD1, MRPL52, MAP3K3, USP11, GALNT12, MAFG, TJAP1, SPATA18, NIBAN2, RAB17, FAM110A, PLA2G4A, DYSF, PTP4A2, FAM89A, FEZ1, SLC30A5, ELOVL3, ELP3, ZC3H12A, RAB9B, CLIP4, SOCS4, GAGE12G, RTRAF, MYO9A, CLDN7, KCNS1, PKD1, TPCN2, F2RL1, PLEKHO2, PLD2, AFG2B, BMERB1, TMEM62, NDUFAF1, SLC51A, SYDE1, PERP, FXYD1, AKR1D1, ADGRF5, SYK, MAP2K6, ADRA1D, YIPF3, RSPH4A, ATP6V1G1, MAGEL2, CASP2, PHF3, CAPRIN2, SERINC2, ANO1, PCDH12, CNNM1, STAB1, SCYL2, GAS1, BIN1, ACTN4, PAICS, CDKN1B, CLDN12, ENOPH1, NPHP3, METAP1, DUS4L, CRTAC1, MAP7, MRAP2, ZNF467, PIERCE1, HCFC1R1, TMBIM6, PLAAT3, TGIF1, FAHD2B, SOX17, C9orf152, PRPH, TCEAL2, IRAK3, DOCK6, ITGA7, RNF39, ROPN1L, C19orf12, ADAM28, CTNNBL1, EDAR, TRADD, SCRN1, CIMIP1, HNRNPUL1, ACSL5, CNPY2, ANAPC7, TEKT2, ARHGEF25, NRTN, CBY1, ACACB, CEL, PLIN2, MPP3, BEGAIN, SLC30A9, CLIP3, OSCP1, SRL, UBAC1, SLC22A17, GDF10, VEGFB, CEP112, MRPL27, ZNF691, SLC71A2, COL6A2, TMEM88, RNF40, PCNX1, SDC1, ART5, SULT2B1, VTCN1, LRCH2, GRTP1, FAM216B, ENPP3, CST1, MTX2, RCSD1, GJC1, CDK7, DCBLD2, PKN1, CHERP, SNX17, AEN, AFMID, FAM3C, PIGW, NICN1, EVC, GTF2E2, FZD3, FZD4, PHYKPL, QNG1, SRRM2, ELN, PDZD4, EMP3, PKP3, LEF1, SH3YL1, DYNC2I2, CAD, STAP2, TTYH2, PSD, CDIP1, ST14, LAMC2, AQP1, GIT1, GLTP, EPN3, SACK1E, EPHB1, C3orf52, UBE2N, NWD1, SNCG, HSPB7, UST, BRD7, NCR3LG1, INTS1, MMP7, LILRB3, ERAP2, GMPPB, SERPING1, TRO, VDAC1, XPNPEP3, FAM120A, NPR2, WWC3, THBS3, MARVELD2, NR2F1, CPXM2, MAPK13, SHROOM3, SLC43A3, RENBP, EIF3B, TOX2, XKRX, SLC19A3, RNF112, GPBAR1, SOWAHC, ARMC10, MON1B, TWF1, CIPC, RAPGEF3, HERC5, SVBP, C1orf216, OGFR, ACTL7B, GALNT18, MPP1, THOC7, ELAPOR1, MANSC1, RNF183, ASRGL1, RUSC2, AP5M1, IDNK, THAP6, MED12, CYB561, FLOT1, SAMD4B, WSB1, SH3RF1, ZNF652, RBBP7, TOX3, STXBP6, F2R, C8orf34, LIX1L, CAPS, TNFRSF1A, LAMB2, ARFGEF1, STX19, APOO, LATS2, EFNB1, ZNF805, CSTPP1, BHMT2, CATSPER2, PLPP2, BAG5, PPP1R3F, FAM174B, ARHGAP31, ESR1, TVP23B, PTPN3, MARVELD3, LRRC26, EBAG9, LIN37, TGFA, ARHGAP32, DEPTOR, NES, RASEF, FMC1, POC1B, LARGE2, ERRFI1, DNM1, SETD1A, FBLN5, RBP7, GGCT, DTNA, NTRK1, RASIP1, FAM107B, GCHFR, BAZ1B, SLC27A2, FA2H, LZTS2, TMPRSS13, PLSCR4, NUP62CL, HSD11B2, CD40, GSPT2, SYTL1, FBP1, FOXRED2, TPD52L1, PHLDB1, CAMSAP3, LHFPL6, ARPC5L, FNDC4, CRB3, PPP2R2B, HTRA1, AGA, MMP24, MTIF3, SMARCAL1, TACSTD2, HRCT1, DNAI7, FOXK1, DNAL4, SLC35D4, TRUB1, UGCG, CYTH3, PAM, TSPYL2, HSD17B4, SNX8, HOMER2, HECW2, TCN1, UNKL, DIP2C, TFF3, IRX6, SPA17, ZFP82, CPT1C, NCOA1, SRR, PCCA, FKBP3, MYT1, EXO5, ZYG11B, SCRG1, TBX2, HADH, THEM6, STK4, CLASP1, CSF2RA, SERINC5, ANXA3, ARRB1, TIMP2, MPRIP, SPOUT1, RAB5A, PDE7B, MAPK4, P3H1, SETD9, CCDC146, DUSP6, AQP5, CPS1, SGF29, MX2, CD99L2, ANXA2R, SP110, LPAR2, DNAJC28, EHF, MTFR1, EPHA1, GRIK5, GALNT4, COA8, BNC2, DNAJC10, RINT1, SLC39A8, PLEKHA4, RNF144A, ARHGEF2, MYOZ3, LTBP4, TUBG2, AUH, WFDC2, SCN2B, FZD10, TCF7L1, PLCXD1, TMTC4, RNF141, AGR3, ERP29, DOLPP1, CCDC170, PIANP, NIPA2, NDUFC2, P3H3, ST6GALNAC1
